Source: Rummagene, which extracts columns of genes from supplementary tables. Genes are given as human symbols even where the study used another organism, and not in the table's order.

Genes (80): EFCAB13, DNAI4, RIC3, MOCS2, MCM10, NBPF20, GALE, PLCD1, DLX2, CLDN5, HPCAL4, DNASE1L3, CKB, MAP1LC3A, LAMC1, TRMT10A, CRACD, FKBP14, GPRASP2, DACT1, CLEC4C, ST18, PCDH1, AGBL5, RAVER2, TOM1L1, CDRT4, YJU2B, PRR7, LRTOMT, RTKN2, GPR75-ASB3, YIPF5, PLK1, RANBP17, ZNF48, CACNA1I, HSPB6, KANK1, BCL2L12, PFKM, MPO, BSN, RPS17, KLRC4-KLRK1, MTCP1, PC, PACSIN3, TCEA3, THSD4, FOXC1, ADSS1, MYL5, ZNF662, EVA1C, WDR49, RBMS3, AIFM3, ANKRD55, TMEM200A, TMEM117, ITGA2, ANO2, QRICH2, BMERB1, RASSF6, VIL1, SLC23A3, P4HA2, HAUS4, PNMA3, HEMK2, CTU2, ZNF221, DYNLT2, PIK3R4, FGD5, CMTM8, RNF175, GPA33
Column: Table_2.xlsx-DEG-Gene_name
Caption: M (not paired) revealed 155 differentially expressed genes (Figure 1A, Supplementary Figure 1A and **Supplementary Table 2**)  Differentially expressed genes revealed by RNA sequencing. This list is provided in an Excel spreadsheet  Click here for additional data file

Paper: PMC7973093
